Gene lists read by software from the paper's tables and supplementary files (Rummagene). Names were converted to human gene symbols, whatever the organism studied; row order is not kept.

Genes (363): ABCF1, ACKR1, ACOD1, ACVR1, ADAM8, ADGRE2, ADORA1, ADRA2A, AFAP1L2, AGER, AHCY, AIF1, AIM2, AIMP1, AKT1, ALOX15, ALOX5, ANO6, ANXA1, AOAH, AOC3, AOX1, APOL2, APOL3, ASS1, ATRN, AXL, B4GALT1, BCL6, BDKRB2, BLNK, BMP2, BMP6, BMPR1B, C3, C3AR1, C4A, C4B, C5, C5AR1, CAMK1D, CAMK4, CAMP, CASP4, CCL1, CCL11, CCL13, CCL17, CCL18, CCL19, CCL2, CCL20, CCL21, CCL22, CCL23, CCL25, CCL3, CCL3L1, CCL4, CCL4L2, CCL5, CCL7, CCL8, CCR1, CCR2, CCR4, CCR5, CCR7, CCRL2, CD14, CD163, CD180, CD27, CD40, CD40LG, CD5L, CD6, CDO1, CEBPB, CELA1, CHI3L1, CHST1, CHST2, CHST4, CHUK, CLEC7A, CNR2, CRHBP, CSF1, CSF1R, CTNNBIP1, CX3CL1, CXCL1, CXCL10, CXCL11, CXCL13, CXCL2, CXCL3, CXCL5, CXCL6, CXCL8, CXCL9, CXCR2, CXCR3, CXCR4, CXCR6, CYBA, CYBB, CYP26B1, DAB2IP, ECM1, EIF2AK1, ELF3, EPHX2, F11R, F12, F2R, F2RL1, F3, F8, FAS, FCER1G, FFAR2, FN1, FOLR2, FOS, FPR2, GATA3, GBP5, GGT5, GJA1, GPR68, GSDMD, HAVCR2, HCK, HDAC4, HDAC5, HDAC9, HFE, HIF1A, HLA-DRB1, HLA-DRB5, HMGB1, HMGB2, HMOX1, HNRNPA0, HNRNPK, HP, HRH1, ICAM1, IDO1, IFI16, IGFBP4, IKBKB, IKBKG, IL10, IL10RB, IL15, IL17RE, IL18, IL18RAP, IL19, IL1A, IL1B, IL1RAP, IL1RN, IL20RB, IL23A, IL23R, IL27, IL2RA, IL31RA, IL34, IL4R, IL5RA, IL6, IL6R, IRAK2, ITCH, ITGAL, ITGB2, ITIH4, JAM3, KDM6B, KIT, KLKB1, KLRG1, LAT, LBP, LGALS9, LIAS, LIPA, LTA4H, LTB4R, LTBR, LXN, LY75, LY86, LY96, LYN, LYZ, MAP2K3, MAPKAPK2, MEFV, MGLL, MIF, MMP25, MYD88, MYLK3, NAIP, NCR3, NDST1, NFAM1, NFATC3, NFATC4, NFE2L1, NFE2L2, NFKB1, NFKB2, NFKBID, NFKBIZ, NFRKB, NFX1, NGFR, NLRC4, NLRP1, NLRP2, NLRP3, NLRP4, NLRP6, NMI, NOD1, NOTCH1, NOX4, NTRK2, NUPR1, OGG1, OLR1, ORM1, ORM2, P2RX1, P2RX7, PARK7, PARP4, PF4, PIK3CD, PIK3CG, PLA2G2D, PLA2G4C, PLAA, PLSCR1, PNMA1, POLB, PPBP, PRCP, PRDX5, PRKCQ, PRKCZ, PRKD1, PROK2, PSTPIP1, PTAFR, PTGDR, PTGES, PTGS1, PTGS2, PTX3, PXK, PYCARD, RAC1, RARRES2, RASGRP1, RBPJ, REL, RELA, RELB, RELT, RIPK2, RPS6KA4, RPS6KA5, RXRA, S100A12, S100A8, S100A9, S1PR3, SAA1, SAA2, SCG2, SCN9A, SCUBE1, SDC1, SEH1L, SELE, SELP, SEMA7A, SERPINA1, SERPINF2, SIGIRR, SIGLEC1, SLC11A1, SLC7A2, SMAD1, SNAP23, SP100, SPHK1, SPP1, STAB1, STAT3, STAT5B, SYK, TACR1, TBK1, TBXA2R, TFRC, TGFB1, THBS1, TICAM1, TICAM2, TIRAP, TLR1, TLR10, TLR2, TLR3, TLR4, TLR5, TLR6, TLR7, TLR8, TNF, TNFAIP3, TNFAIP6, TNFRSF10A, TNFRSF10B, TNFRSF10C, TNFRSF10D, TNFRSF11A, TNFRSF11B, TNFRSF14, TNFRSF18, TNFRSF1A, TNFRSF1B, TNFRSF21, TNFRSF25, TNFRSF4, TNFRSF8, TNFRSF9, TNFSF4, TNIP1, TNIP2, TNIP3, TOLLIP, TPST1, TSPAN2, TUSC2, UCN, UNC13D, VCAM1, VNN1, XCL2, XCR1, ZAP70, ZC3H12A, ZNF580
Column: jci-132-145343-s091.xlsx-Table_S5-Unnamed_1
Caption: Supplemental tables 1-10

Genes (267): ABCF1, ACVR1, ADAM8, ADORA2A, AFAP1L2, AGER, AHCY, AIF1, AIM2, AIMP1, AKT1, ALOX15, ALOX5, ANO6, AOAH, AOC3, AOX1, APOL2, APOL3, ATRN, AZU1, B4GALT1, BCL6, BLNK, BMP6, C3, C3AR1, C4A, C4B, C5, C5AR1, CAMK1D, CAMK4, CAMP, CASP4, CCL22, CCL23, CCL3, CCL3L3, CCL4, CCL4L2, CCL5, CCR1, CCR7, CCRL2, CD14, CD180, CD27, CD40, CD5L, CEBPB, CHI3L1, CHST2, CHST4, CHUK, CLEC7A, CNR2, CRHBP, CSF1, CSF1R, CTNNBIP1, CXCL10, CXCL11, CXCR3, CXCR4, CYBA, CYBB, DAB2IP, ECM1, EIF2AK1, ELF3, EPO, F11R, F12, F2, F2R, F8, FAS, FCER1G, FN1, FOLR2, FOS, FPR2, GPR68, GSDMD, HAVCR2, HCK, HDAC4, HDAC5, HDAC9, HFE, HIF1A, HLA-DRB1, HLA-DRB5, HMGB1, HMGB2, HMOX1, HNRNPA0, HNRNPK, HRH1, HYAL1, HYAL3, ICAM1, IFI16, IGFBP4, IKBKB, IKBKG, IL10RB, IL13, IL15, IL17C, IL17D, IL17RE, IL1A, IL1RAP, IL20RB, IL23A, IL23R, IL4R, IL5, IL5RA, IL6R, IRAK2, IRGM, ITCH, ITGAL, ITGB2, ITIH4, JAM3, KDM6B, KLKB1, KLRG1, LAT, LGALS9, LIAS, LIPA, LTA4H, LTB4R, LTB4R2, LXN, LY75, LY86, LY96, LYN, LYZ, MAP2K3, MAPKAPK2, MEFV, MEP1B, MGLL, MIF, MMP25, MYD88, MYLK3, NAIP, NCR3, NDST1, NFAM1, NFATC3, NFATC4, NFE2L1, NFE2L2, NFKB1, NFKB2, NFKBID, NFKBIZ, NFRKB, NFX1, NGFR, NLRC4, NLRP1, NLRP2, NLRP4, NLRP6, NMI, NOD1, NOTCH1, OGG1, OLR1, P2RX1, PARK7, PARP4, PIK3CD, PIK3CG, PLA2G4B, PLA2G4C, PLAA, PLP1, PLSCR1, PNMA1, POLB, PRCP, PRDX5, PRKCQ, PRKCZ, PSTPIP1, PTAFR, PTGS1, PXK, PYCARD, RAC1, RASGRP1, RBPJ, REL, RELA, RELB, RELT, RIPK2, RPS6KA4, RPS6KA5, RXRA, SCG2, SDC1, SEH1L, SEMA7A, SERPINF2, SIGIRR, SLC11A1, SMAD1, SNAP23, SP100, SPHK1, SPP1, STAB1, STAT3, STAT5B, SYK, TACR1, TBK1, TFRC, TGFB1, TICAM1, TICAM2, TIRAP, TLR1, TLR10, TLR2, TLR3, TLR4, TLR6, TLR7, TLR9, TNF, TNFAIP3, TNFRSF10A, TNFRSF10B, TNFRSF10C, TNFRSF10D, TNFRSF11A, TNFRSF14, TNFRSF18, TNFRSF1A, TNFRSF21, TNFRSF25, TNFRSF8, TNFSF4, TNIP1, TNIP2, TOLLIP, TPST1, TUSC2, UCN, UNC13D, VNN1, ZAP70, ZC3H12A, ZNF580
Column: jci-132-145343-s091.xlsx-Table_S6-Unnamed_1
Caption: Supplemental tables 1-10

Genes (174): ACIN1, ADD1, AIFM1, AKT1, AKT2, AKT3, APAF1, APC, APPL1, ARHGAP10, ATM, BAD, BAK1, BAX, BBC3, BCAP31, BCL2, BCL2L1, BCL2L11, BID, BIRC2, BIRC3, BMF, BMX, CAPN1, CASP10, CASP3, CASP6, CASP7, CASP8, CASP9, CFLAR, CHUK, CSF2RB, CTNNB1, CYCS, DAPK2, DAPK3, DBNL, DFFA, DFFB, DIABLO, DNM1L, DSG1, DSP, DYNLL1, DYNLL2, E2F1, ENDOD1, ENDOG, EXOG, FADD, FAS, FNTA, GAS2, GSN, H1-2, H1-3, H1-4, H1-5, HMGB1, HMGB2, IKBKB, IKBKG, IL1A, IL1RAP, IRAK1, IRAK2, IRAK3, IRAK4, KPNA1, KPNB1, LMNA, LMNB1, MAGED1, MAP3K14, MAPK8, MAPT, MYD88, NFKB1, NFKBIA, NMT1, NTRK1, OCLN, PAK2, PIK3CA, PIK3CB, PIK3CD, PIK3CG, PIK3R1, PIK3R2, PIK3R3, PIK3R5, PLEC, PMAIP1, PPP3CA, PPP3CB, PPP3CC, PPP3R1, PRKACA, PRKACB, PRKAR1A, PRKAR1B, PRKAR2A, PRKAR2B, PRKCD, PRKCQ, PRKX, PSMA1, PSMA2, PSMA3, PSMA4, PSMA5, PSMA6, PSMA7, PSMA8, PSMB1, PSMB10, PSMB2, PSMB3, PSMB4, PSMB5, PSMB6, PSMB7, PSMB8, PSMB9, PSMC1, PSMC2, PSMC3, PSMC4, PSMC5, PSMC6, PSMD1, PSMD10, PSMD11, PSMD12, PSMD13, PSMD14, PSMD2, PSMD3, PSMD4, PSMD5, PSMD6, PSMD7, PSMD8, PSMD9, PSME1, PSME2, PSME4, PSMF1, PTK2, RELA, RIPK1, ROCK1, RPS27A, SATB1, SPTAN1, STK24, TFDP1, TJP2, TNF, TNFRSF10A, TNFRSF10B, TNFRSF10C, TNFRSF10D, TNFRSF1A, TNFSF10, TP53, TRADD, TRAF2, UBA52, VIM, XIAP, YWHAB
Column: jci-132-145343-s091.xlsx-Table_S8-Unnamed_1
Caption: Supplemental tables 1-10

Paper: PMC9106353
